Paper: PMC11709164
Gene lists read by software from the paper's tables and supplementary files (Rummagene). Names were converted to human gene symbols, whatever the organism studied; row order is not kept.

Column: medi-104-e41154-s001.docx-1-target_name
Genes (29): AKT1, ALB, APOB, CCL2, CTNNB1, CYP1A1, EGF, EGFR, ESR1, F2, FN1, FOS, IGF2, IGFBP3, IL10, IL2, IL4, IL6, MAPK3, MAPK8, MMP9, NR3C1, RELA, RXRA, STAT3, TGFB1, TIMP1, TP53, VEGFA

Column: medi-104-e41154-s001.docx-2-Target_name
Genes (6): AKT1, IL6, MAPK3, STAT3, TP53, VEGFA
